Gene lists read by software from the paper's tables and supplementary files (Rummagene). Names were converted to human gene symbols, whatever the organism studied; row order is not kept.

Genes (5): CD14, GAPDH, MUC2, TJP1, TLR4
Column: MBT2-16-1985-s001.docx-4-Gene
Caption: (Kato et al., 2005). The strains and their corresponding primers are listed in Table **S4**  Data S1  Click here for additional data file

Paper: PMC10527189
